Source: Rummagene, which extracts columns of genes from supplementary tables. Genes are given as human symbols even where the study used another organism, and not in the table's order.

Genes (243): ABHD4, ACSM6, ADH6, AHCYL2, AK8, ALDH2, AMMECR1L, AOC3, ARHGEF1, ATP5F1A, BLVRA, BMAL2, BNIP3, BRDT, BTBD8, C3AR1, CA14, CALU, CAV1, CCDC121, CCNA2, CCNB1IP1, CCR8, CD2BP2, CDHR3, CDK16, CDK9, CDX1, CEBPZ, CHRM5, CLK2, COG1, COMMD5, CRELD1, CREM, CSGALNACT2, CUL4B, DDAH2, DDI1, DGKE, DMC1, DNAAF3, DNAJC6, DTD2, DUSP18, EEF1AKMT3, EME1, ERP44, ERRFI1, EXOC4, EXT1, FAIM2, FAM151A, FANCG, FBXL16, FEZ1, FNDC8, FOXC1, FPR1, FSD1, GABRA1, GALNT18, GASK1A, GGT6, GINS3, GJB4, GKN1, GLRX, GLS2, GOLPH3, GOSR2, GPR15, GPR63, GPX7, GRB7, GTF3C2, GUF1, HADH, HERC3, HNRNPF, HSDL2, HSF2BP, HTR1B, IDH2, IGSF10, IL5, ILKAP, ISCU, JUNB, KCNA1, KCNE3, KCTD18, KCTD19, KCTD21, KLHL12, LHFPL1, LMTK1, LRRTM3, LURAP1, LY86, MAP3K5, MARK1, MAT2A, MC1R, MKRN1, MLKL, MORN1, MOSPD3, MRGPRX3, MRPS30, MSANTD4, MYCBP, NAA30, NANOG, NAT9, NECTIN4, NPFFR2, NRP2, OSGIN1, OTUD6B, P2RY8, PAPSS2, PCBD1, PCSK2, PEX10, PFKP, PHACTR2, PHF19, PI4K2B, PIANP, PIAS1, PLAAT3, PMEPA1, PMM2, PNMA5, POFUT4, PPDPF, PPFIA4, PPP1R14A, PPP2R5B, PRDX2, PRELID3A, PRKAG1, PROX1, PRPSAP2, PSEN1, PSMD14, PSMG1, PTX3, PURB, PYCR3, RASA2, RASL11B, RBM10, RBM18, RBM23, RFX2, RIMS2, RINT1, RMND5A, RNF123, RNPS1, RO60, RPS27, RRAGD, RRN3, SAMM50, SCAMP4, SCARA3, SCN1B, SCNN1G, SEC24C, SEMA7A, SERPING1, SEZ6, SH3GLB1, SHOC2, SHPK, SIAH2, SIDT1, SKP1, SKP2, SLC22A2, SLC28A3, SLC34A3, SNX8, SP100, SPANXN4, SPANXN5, SPMAP2, SRP68, SRSF1, ST3GAL1, ST8SIA4, STAP1, STX2, SUZ12, SYT2, TAF15, TCTN1, THOC3, TIGIT, TIMP2, TMEM106C, TMEM123, TMEM74, TMEM8B, TPRG1, TRAF3IP2, TREML2, TRIM38, TRIP13, TRMT10A, TRNT1, TRPV5, TSSC4, UBA3, UNK, USP28, VASH1, VCF1, VIPR1, VTA1, WASHC4, WBP11, WDR44, WDR5, WDR70, WDR76, WIPI1, XPNPEP1, XRCC5, YBX1, ZDHHC12, ZDHHC22, ZDHHC4, ZNF445, ZNF490, ZNF57, ZNF580, ZNF655, ZNHIT6, ZSCAN18
Column: 41467_2025_66974_MOESM4_ESM.xlsx-increased_items_hr_mann_matched-Supplementary_Data_2_Autoantibodies_significantly_higher_in_high_responders_compared_to_low_responders

Genes (85): ABHD4, AK8, ALDH2, BMAL2, BNIP3, CCNB1IP1, CCR8, CD2BP2, CDK9, CDX1, CLK2, CRELD1, CREM, DGKE, DNAJC6, DTD2, ERRFI1, FAM151A, FANCG, FNDC8, FPR1, GASK1A, GKN1, GLS2, GPX7, GRB7, GTF3C2, HADH, HERC3, HSF2BP, HTR1B, IL5, ISCU, KCNE3, KLHL12, LHFPL1, LURAP1, MC1R, MORN1, MRPS30, NPFFR2, OTUD6B, P2RY8, PI4K2B, PIANP, PMEPA1, PNMA5, PRKAG1, PSEN1, PSMG1, PURB, RASA2, RASL11B, RBM10, RBM23, RNPS1, RRAGD, SAMM50, SEC24C, SEZ6, SHOC2, SIDT1, SLC22A2, SLC28A3, SNX8, SPMAP2, ST3GAL1, TAF15, TIGIT, TMEM123, TRAF3IP2, TREML2, TRPV5, TSSC4, UBA3, UNK, USP28, VASH1, VCF1, VTA1, WDR70, WIPI1, XRCC5, YBX1, ZNF445
Column: 41467_2025_66974_MOESM5_ESM.xlsx-decreased_items_week24_hr_mann-Supplementary_Data_3_Autoantibodies_significantly_decreased_from_week_0_to_week_24_in_high_responders

Genes (2063): A1CF, ABCB6, ABCC5, ABCG2, ABHD10, ABHD11, ABHD12, ABHD2, ABHD4, ABLIM2, ABT1, ABTB3, ACAD8, ACAP1, ACBD4, ACKR2, ACOT11, ACOT13, ACOT9, ACP2, ACP3, ACSBG2, ACSL5, ACSM6, ACSS1, ACTL7A, ACTL8, ACTL9, ACTMAP, ACTN3, ACTR1A, ACTR2, ACTR8, ACTRT1, ACVR1C, ADAD2, ADAM12, ADAM18, ADAP2, ADARB2, ADGRA2, ADGRA3, ADGRD1, ADGRG5, ADIPOR1, ADSS1, ADSS2, AGK, AGMO, AGR3, AGTR2, AGXT, AHCY, AICDA, AIMP2, AK4, AK8, AKIRIN1, AKIRIN2, AKR1D1, AKTIP, ALDH1A1, ALDH1A2, ALDH2, ALDH8A1, ALG9, ALKBH1, ALKBH2, ALKBH4, ALKBH5, ALKBH6, ALKBH8, AMMECR1, AMMECR1L, ANGPTL2, ANGPTL7, ANKRD23, ANKRD29, ANKRD30BL, ANKRD33, ANKRD34A, ANKRD40CL, ANKRD53, ANKRD54, ANKRD55, ANKRD7, ANKRD9, ANKS4B, AOAH, APMAP, APOA1, APOBEC1, APOC4, APOL2, APOL3, APOL6, APOLD1, AQP1, ARAF, ARFGAP2, ARG2, ARHGAP12, ARHGAP19, ARHGAP27, ARHGAP8, ARHGEF16, ARHGEF39, ARID5A, ARL6IP5, ARL6IP6, ARMCX5, ARPC5, ARPC5L, ARR3, ARRDC2, ARRDC3, ARSH, ARV1, ASAH1, ASB10, ASB17, ASCL1, ASCL2, ASNS, ASPDH, ASPSCR1, ASS1, ATAD3A, ATAD3B, ATAD3C, ATF3, ATG12, ATG14, ATG2A, ATG4B, ATL3, ATOH7, ATOH8, ATP10B, ATP13A1, ATP1B2, ATP1B4, ATP23, ATP4B, ATP5F1C, ATP5F1E, ATP5MF, ATP5PD, ATP6V1B2, ATP6V1E2, ATP6V1G1, ATPAF1, ATPSCKMT, ATRIP, AUH, AURKB, AURKC, AVPR2, AXIN2, B3GNT6, B4GALT3, B4GALT7, B9D1, BAK1, BAMBI, BATF2, BAX, BBS1, BBS9, BCAT1, BCDIN3D, BCL11A, BCO2, BCS1L, BEND4, BET1, BEX4, BHLHE40, BHMT2, BLK, BLOC1S1, BLZF1, BMAL2, BMP2, BMP5, BNIP1, BNIPL, BOLL, BORCS5, BPHL, BPI, BPIFA2, BPIFB1, BRAF, BRD9, BRDT, BRICD5, BTBD1, BTBD7, BUB3, BUD23, C10orf95, C11orf65, C11orf71, C11orf87, C14orf180, C15orf62, C16orf54, C16orf95, C19orf25, C1QTNF1, C1QTNF4, C1orf115, C1orf116, C1orf162, C20orf141, C20orf144, C20orf203, C20orf96, C21orf58, C2orf68, C3AR1, C3orf18, C4orf50, C5AR1, C6orf58, C8orf33, C8orf82, CA13, CABLES1, CACFD1, CACNB1, CACNG3, CALCB, CALD1, CALHM1, CALHM4, CAMKMT, CANX, CAPN14, CARD19, CAT, CATSPER1, CATSPER2, CAV1, CAV2, CAVIN1, CAVIN2, CBLL1, CBS, CCDC106, CCDC120, CCDC121, CCDC127, CCDC142, CCDC172, CCDC183, CCDC185, CCDC191, CCDC197, CCDC24, CCDC33, CCDC38, CCDC51, CCDC54, CCDC63, CCDC70, CCDC74A, CCDC74B, CCDC77, CCHCR1, CCL17, CCL18, CCL3, CCNE2, CCNG1, CCNJ, CCNJL, CCNL2, CCNO, CCR1, CCR8, CD180, CD1A, CD226, CD24, CD300E, CD38, CD70, CD74, CDC42SE2, CDC50A, CDCA5, CDCA8, CDK10, CDK15, CDK16, CDK17, CDK5, CDK5R1, CDK9, CDKN1A, CDKN2B, CDRT4, CDS2, CEBPZ, CELF1, CELF2, CELF5, CELF6, CENPO, CENPQ, CEP55, CEP89, CERCAM, CERS5, CES4A, CFAP221, CFAP52, CFAP77, CFAP91, CFLAR, CGA, CHAC2, CHCHD1, CHCHD3, CHCHD6, CHIC2, CHLSN, CHMP4A, CHMP4C, CHMP7, CHPT1, CHRM1, CHRNA7, CHST14, CHST15, CHST2, CHST8, CIAO3, CIB2, CIDEA, CIMAP1C, CIMAP2, CIMAP3, CIMIP5, CISD1, CISD2, CKAP4, CLDN10, CLDN5, CLEC10A, CLEC12A, CLEC1A, CLEC20A, CLEC4D, CLIC4, CLIC5, CLIP3, CLIP4, CLK1, CLK3, CLN6, CLNK, CLPTM1, CMA1, CMAS, CMC1, CMTM2, CMTM7, CMTR2, CNBD1, CNGA1, CNOT10, CNOT11, CNP, COA3, COA5, COA7, COG1, COL6A3, COMMD2, COMMD5, COQ10A, COQ10B, COQ4, COQ8B, CORO1A, CORO1C, CORO2B, COX14, COX20, COX5B, COX6A1, COX6C, COX7A2, COX8A, CPA5, CPLX4, CPTP, CPXCR1, CRACR2B, CREBL2, CRKL, CRLF1, CRYBA2, CSE1L, CSK, CSNK1A1, CSNK1G3, CSNK2B, CST3, CSTF1, CT45A1, CT45A10, CTAG2, CTC1, CTDSP1, CTSF, CUTC, CWC25, CXCL16, CXCL2, CXXC4, CYB561D1, CYB5R2, CYP11A1, CYP21A2, CYP26B1, CYP2A6, CYP2C8, CYP2U1, CYP46A1, CYSTM1, DAP, DAZ4, DAZAP2, DCAF11, DCAF12, DCAF12L1, DCAF13, DCAF16, DCAF4, DCAF4L2, DCAF5, DCP2, DCST1, DCTD, DDB2, DDHD2, DDIT4L, DDR1, DDR2, DDX21, DDX28, DDX31, DDX43, DDX47, DDX5, DDX53, DDX54, DDX6, DECR2, DEDD, DENND2B, DERA, DES, DESI2, DFFB, DGAT2, DHCR7, DHODH, DHPS, DHRS1, DHRS12, DHRS4, DHRS4L2, DHRS7B, DHX30, DHX40, DHX9, DIMT1, DIPK1B, DIPK2B, DIRAS3, DKK1, DLG5, DLX2, DLX5, DMAC1, DMAC2, DNAH2, DNAH3, DNAI1, DNAI7, DNAJB13, DNAJC15, DNAJC19, DNAJC5G, DNASE2, DND1, DNPEP, DOK4, DPM1, DPP9, DPPA2, DPY19L3, DRC12, DRC2, DRC5, DRC8, DRC9, DRG1, DRG2, DTD2, DTWD2, DTX2, DUSP10, DUSP11, DUSP18, DUSP2, DUSP5, DYNLT5, DYRK2, DZANK1, EBF1, EBF2, EBF3, ECHDC1, ECRG4, EDARADD, EED, EEF1A1, EEF1A2, EFCAB3, EGFLAM, EGR2, EGR3, EHHADH, EID2, EID2B, EIF2B4, EIF3H, EIF3L, EIF4A3, EIF4E, EIF4E2, ELMO3, ELMOD3, ELP3, EMC6, EMC7, EME1, ENDOV, ENTPD6, EPB42, EPHA6, EPHX3, EPSTI1, EREG, ERG28, ERGIC1, ERGIC2, ERI1, ERICH1, ERLEC1, ERN2, ERRFI1, ESPNL, ESR2, ESRRA, ETFBKMT, ETNK2, ETV6, ETV7, EXO5, EXOC3L1, EXOC3L2, EXOSC3, EXOSC4, F8, FADS2, FAHD1, FAIM2, FAM110C, FAM120AOS, FAM131B, FAM151A, FAM168A, FAM220A, FAM227B, FAM241B, FAM50B, FAM81B, FANCD2OS, FANCL, FARSA, FASTK, FATE1, FAXDC2, FBXL14, FBXL15, FBXL18, FBXL19, FBXL2, FBXL20, FBXL22, FBXL3, FBXO21, FBXO27, FBXO28, FBXO39, FBXO6, FBXW2, FBXW4, FERD3L, FEV, FEZF2, FGD2, FGD5, FGF17, FGF4, FGFR1OP2, FIBCD1, FKBP14, FKBP2, FLI1, FNDC11, FOSL1, FOXD4L1, FOXE1, FOXF1, FOXG1, FOXH1, FOXL2, FOXL2NB, FOXN1, FOXP3, FOXRED1, FOXS1, FPGT, FRMD1, FRMD7, FSCN3, FSD1L, FTH1, FTHL17, FTL, FUNDC1, FUNDC2, FXYD3, FYN, FZD5, FZR1, GALT, GAN, GASK1A, GBP6, GCH1, GCKR, GCSAM, GDAP1, GDPD3, GDPGP1, GEM, GEMIN7, GEMIN8, GET4, GGA2, GGCX, GIMAP1, GJB2, GJB4, GJB6, GLI3, GLP2R, GLS2, GMCL2, GMFG, GNA12, GNAZ, GNL3L, GNPDA2, GNRHR, GOLGA7, GOLGA8G, GOSR2, GOT1L1, GPATCH11, GPBP1L1, GPM6B, GPR12, GPR135, GPR160, GPR17, GPR21, GPR22, GPR32, GPR34, GPR55, GPR63, GPR82, GPRC5C, GRAMD2A, GRAMD2B, GRAP, GRAP2, GRHPR, GRK2, GRK5, GRTP1, GSC2, GSDMC, GSDMD, GSN, GSTA2, GSTM5, GSTO2, GTF2H1, GTF3C2, GTPBP1, GTPBP3, GTPBP8, GUCY1A2, GYPC, GZMB, GZMH, GZMK, H1-3, H2AZ1, H2BC11, H2BC12, H2BC13, H2BC14, H2BC15, H2BC26, H2BC5, H2BW2, H3-3A, H3-3B, H3-4, H3-5, H3C1, H4C1, HACD1, HACD2, HAMP, HAPLN2, HAUS3, HAUS4, HAUS8, HCCS, HCFC1, HCLS1, HDAC11, HDIP1, HEATR9, HERPUD2, HES2, HES7, HEXIM1, HEY1, HEYL, HGD, HIGD1A, HIGD1B, HIGD2A, HIRA, HK1, HM13, HMG20B, HMGCL, HMGCS2, HNRNPH1, HNRNPM, HOXA10, HOXA6, HOXB13, HOXD13, HPD, HPN, HPRT1, HS3ST3A1, HS3ST3B1, HSD17B8, HSF2BP, HSPB9, HTR1D, HTR5A, HYAL3, ICOS, ID2, IDH2, IDH3B, IDUA, IER3, IFI27, IFI27L1, IFITM1, IFITM2, IGF2BP2, IGF2BP3, IGSF11, IK, IKZF5, IL10, IL17RE, IL25, IL27, IL33, IL5, IL6ST, IL9, IMP4, IMPA2, IMPDH1, INAFM1, INF2, INKA2, INO80C, INPP5K, INSIG2, INSYN2A, IPMK, IQCB1, IQCF3, IQCK, IQGAP3, IRGC, ISCA1, ITM2B, ITM2C, IYD, JADE1, JAGN1, JAK3, JOSD1, JTB, KAT5, KBTBD6, KCNA2, KCNAB1, KCNAB2, KCNE3, KCNE5, KCNJ11, KCNJ5, KCNK12, KCNK17, KCNK2, KCNK6, KCNQ2, KCNS2, KCTD1, KCTD10, KCTD13, KCTD21, KCTD3, KCTD4, KCTD7, KCTD8, KDM1B, KEAP1, KHDRBS1, KHSRP, KIAA2013, KIF22, KIF3B, KIFC2, KLF15, KLF3, KLF8, KLHDC3, KLHDC4, KLHDC9, KLHL11, KLHL26, KLHL35, KLHL42, KLHL8, KLHL9, KLRC1, KMT5A, KMT5B, KNSTRN, KRABD4, KRCC1, KRT12, KRT6B, KRT71, KSR2, L3MBTL4, LAGE3, LAPTM5, LBR, LCMT2, LCTL, LDHA, LDHC, LEKR1, LEMD2, LENEP, LGALS3, LGALS3BP, LGALS9C, LHPP, LHX4, LILRA3, LIMS2, LIN37, LIN9, LINGO1, LITAF, LMF1, LMNB1, LONP2, LPAR5, LRATD1, LRP2BP, LRRC18, LRRC20, LRRC27, LRRC40, LRRC59, LRRC74B, LRRC8D, LRRK1, LRRN2, LSMEM1, LSMEM2, LTC4S, LYG1, LYZL1, LYZL2, MACIR, MACROD1, MAD2L1BP, MAFG, MAFK, MAGEB3, MAGEB5, MAGED1, MAGEF1, MAGEH1, MAL2, MALL, MALT1, MAP2K2, MAP2K3, MAP2K4, MAP2K7, MAP6D1, MAPK3, MAPKBP1, MARK4, MARVELD1, MATCAP1, MATK, MBD3L1, MBIP, MBLAC2, MBNL1, MBNL3, MBOAT1, MBTD1, MC1R, MC2R, MCF2, MCHR1, MCM8, MCOLN1, MCRIP2, MCRS1, MCUR1, MED27, MED29, MED8, MEF2C, MEIOC, MEPCE, MEST, METAP2, METTL1, METTL13, METTL5, MFSD2A, MGAT1, MGAT4B, MGP, MIEF2, MIOX, MIPEP, MKKS, MKNK1, MKNK2, MKS1, MLKL, MMAA, MMP14, MNS1, MOB3A, MOCS1, MOCS3, MOG, MOGAT2, MORF4L1, MORF4L2, MORN1, MORN3, MORN4, MOSPD1, MOSPD3, MPC1, MPLKIP, MPND, MPPED2, MRO, MRPL15, MRPL2, MRPL30, MRPL37, MRPL41, MRPL42, MRPL46, MRPL49, MRPL50, MRPL9, MRPS10, MRPS12, MRPS14, MRPS2, MRPS30, MRPS34, MRPS35, MRPS7, MRPS9, MS4A10, MS4A3, MSANTD4, MSI2, MSL3, MSX2, MTA2, MTFP1, MTG1, MTHFD2, MTMR14, MTMR8, MTX3, MUL1, MUS81, MVB12A, MVD, MVK, MVP, MXD3, MXI1, MYB, MYD88, MYEF2, MYO1G, MYOZ3, NAA16, NAA40, NAA60, NAAA, NAB2, NABP1, NADK, NAGK, NANOG, NAPB, NAPG, NARF, NAT14, NAT16, NAXE, NCAPG2, NCF4, NCR1, NCR3, NDN, NDUFA12, NDUFA6, NDUFAF6, NDUFB10, NDUFB3, NDUFB6, NDUFB7, NDUFB9, NDUFC2, NDUFS1, NDUFS2, NDUFS5, NDUFV1, NEIL3, NEMP2, NETO2, NEU3, NEURL1, NEURL2, NEUROD1, NEUROD2, NEUROD4, NFASC, NFIL3, NFKBID, NFKBIL1, NFYA, NGF, NHERF4, NHLH2, NHP2, NIF3L1, NIPAL3, NIPSNAP2, NIPSNAP3A, NKG7, NKX2-1, NKX2-2, NKX3-1, NLE1, NME1, NME2, NME4, NMNAT1, NMNAT3, NMS, NMT2, NNAT, NOL6, NOL9, NOP2, NOP9, NOS3, NOX1, NPB, NPBWR2, NPHS2, NPS, NPSR1, NR1D2, NR1H3, NR1I2, NR2C2, NR2E1, NR2F1, NR2F2, NR2F6, NR6A1, NRM, NSDHL, NSG2, NSMCE3, NSMF, NSUN3, NSUN5, NT5C1B, NT5DC2, NTF3, NTRK3, NTSR2, NUDCD3, NUDT16, NUDT16L1, NUDT21, NUDT7, NUDT8, NUF2, NUP35, NUP58, NXF1, NXT2, OAF, OAT, OCIAD2, ODAD3, ODAPH, OGFOD3, OLA1, OLFM1, OLR1, ONECUT1, OPA1, OPA3, OR7A5, ORAI2, ORC1, ORMDL1, ORMDL2, ORMDL3, OSBPL2, OSBPL7, OSER1, OSR2, OTUB1, OTULINL, OVOL2, OXR1, P2RY10, P2RY8, PABPC1L2B, PACC1, PACRG, PACRGL, PAK6, PAQR7, PARP16, PARP2, PARVA, PARVB, PAX2, PAX4, PAX7, PBX4, PCCB, PCGF5, PCNX2, PCOLCE2, PCYOX1L, PDCD1, PDCD5, PDE4D, PDGFB, PDK4, PDPK1, PDZD7, PEAK3, PECR, PELI1, PELI3, PEMT, PERM1, PEX11A, PEX12, PEX2, PGAP2, PGBD2, PGBD3, PGC, PGF, PGK2, PGRMC1, PHB2, PHF1, PHF11, PHF19, PHF6, PHF7, PIAS2, PICK1, PIERCE1, PIERCE2, PIF1, PIGA, PIGC, PIGH, PIGL, PIMREG, PINLYP, PIP, PIP4K2C, PIP4P1, PIP5KL1, PIRT, PITX1, PITX2, PIWIL1, PKMYT1, PKP4, PLA2G4C, PLA2G7, PLAAT3, PLAC8, PLAG1, PLAGL1, PLB1, PLBD1, PLCXD1, PLCXD2, PLD1, PLD5, PLEKHA5, PLEKHB1, PLLP, PLPP3, PLPP6, PLPP7, PLSCR1, PLSCR3, PLSCR4, PLXNA2, PMAIP1, PNMT, PNOC, PNPLA5, PNPLA8, PNRC1, PNRC2, POLD1, POLDIP3, POLM, POM121L12, POMK, POTEB3, POU2F1, POU2F2, POU2F3, POU3F1, POU5F1, PPARD, PPIL6, PPM1J, PPP1R14A, PPP1R21, PPP1R35, PPP1R3D, PPP2R1A, PPP2R2D, PPP2R5A, PPWD1, PRAMEF1, PRCP, PRELID3A, PRICKLE3, PRKAB1, PRKAB2, PRKACB, PRKACG, PRKAG1, PRKCB, PRKCG, PRKD1, PRKRA, PRKRIP1, PRKX, PRL, PRLHR, PRPF4, PRR23E, PRRT1, PRSS37, PRTN3, PRXL2B, PSCA, PSG7, PSMA6, PSMB10, PSMC1, PSMD12, PSMD3, PSMD8, PSTK, PTBP3, PTDSS2, PTEN, PTGDR, PTGER3, PTGR3, PTK6, PTOV1, PTPN2, PTPN3, PTPN9, PTRH1, PTRHD1, PUS3, PUSL1, PXMP2, PXMP4, PYCR3, QDPR, QPCT, QPCTL, QPRT, R3HDM4, RAB3GAP2, RAB7A, RABAC1, RABGEF1, RAC2, RAD54B, RALA, RALGPS2, RANBP1, RAPGEF1, RARA, RASL12, RASSF1, RASSF5, RBBP5, RBFOX1, RBFOX3, RBIS, RBM3, RBM41, RBM43, RBM46, RBM5, RBM7, RBMY1A1, RBX1, RC3H1, RCC1L, RCC2, RDH5, RECQL5, REDIC1, REG4, REM1, REM2, REPIN1, RER1, RERG, REX1BD, RFC4, RFLNA, RFLNB, RGMB, RGR, RGS3, RGS7, RGS9BP, RHBDF1, RHBDL3, RHOD, RIBC1, RIMS3, RIOX1, RIPK2, RIPK3, RMDN1, RMI2, RNASE10, RNASE7, RNF113A, RNF113B, RNF114, RNF121, RNF130, RNF180, RNF182, RNF183, RNF185, RNF186, RNF19B, RNF38, RNF39, RNFT2, RNLS, RNPEP, RORC, RP1L1, RPA4, RPF1, RPL10, RPL11, RPL15, RPL18, RPL29, RPL35, RPL37A, RPL38, RPL3L, RPL7L1, RPL9, RPP30, RPRML, RPS15A, RPS17, RPS2, RPS20, RPS3A, RPS4X, RPS4Y1, RPS5, RPS6KA4, RPS7, RPS9, RRAD, RRM2, RRP1B, RRP7A, RSKR, RSU1, RTBDN, RTCA, RTN1, RUMY1, RUNX1, RUNX3, RUSC1, RYBP, S1PR3, S1PR4, SACK1A, SACK1E, SAMHD1, SAMM50, SAP18, SAP30BP, SAP30L, SAPCD2, SCAI, SCAMP2, SCAMP3, SCAMP4, SCAMP5, SCAND1, SCD5, SCGB1D1, SCLT1, SCML1, SCML4, SDC4, SDCBP, SDHAF3, SDR42E1, SEC22A, SEC22C, SEC61B, SEC61G, SECTM1, SELENBP1, SERP1, SERP2, SERTAD3, SETD4, SETMAR, SFRP5, SFT2D2, SFXN1, SFXN2, SFXN4, SGCB, SGCD, SGK1, SGK2, SGK3, SGMS2, SH2D5, SH2D6, SH3BGRL, SH3GL1, SH3GL3, SH3GLB1, SHH, SHISA5, SHKBP1, SHLD1, SHLD3, SHOC2, SHPK, SIDT1, SIGLEC15, SIM2, SIRT5, SIRT7, SIT1, SKA2, SKP2, SLA, SLBP, SLC10A3, SLC12A8, SLC14A1, SLC16A10, SLC16A12, SLC17A4, SLC17A5, SLC17A9, SLC19A2, SLC1A3, SLC25A1, SLC25A11, SLC25A15, SLC25A20, SLC25A21, SLC25A22, SLC25A23, SLC25A27, SLC25A31, SLC25A36, SLC25A38, SLC25A4, SLC25A45, SLC25A46, SLC25A47, SLC25A51, SLC25A52, SLC25A6, SLC26A3, SLC27A3, SLC28A2, SLC2A1, SLC2A14, SLC2A6, SLC35A2, SLC35A4, SLC35B3, SLC35F5, SLC35G1, SLC35G3, SLC35H1, SLC36A2, SLC38A2, SLC38A3, SLC41A1, SLC41A3, SLC45A2, SLC49A4, SLC5A9, SLC6A15, SLC6A16, SLC6A18, SLC6A6, SLC7A10, SLC7A11, SLCO4A1, SLCO6A1, SLU7, SLX9, SMAD6, SMAP2, SMARCD1, SMARCD2, SMARCD3, SMC5, SMCO1, SMIM8, SMLR1, SNAP25, SNAP29, SNAP47, SND1, SNIP1, SNRNP27, SNRNP40, SNRPD2, SNRPG, SNX20, SNX22, SNX32, SNX4, SNX5, SNX8, SOAT1, SOCS1, SOHLH1, SORCS1, SORD, SP2, SPA17, SPANXC, SPANXD, SPATA25, SPATA3, SPATA31E1, SPATA4, SPATA9, SPC25, SPCS2, SPDEF, SPG21, SPIN1, SPIN2A, SPIN2B, SPIN3, SPMAP2, SPMIP10, SPMIP9, SPNS3, SPPL2A, SPRY4, SPSB1, SPSB4, SPTLC3, SRARP, SRC, SRL, SRP68, SRPK2, SRPRB, SS18L1, SSPN, SSR3, SSTR1, SSU72, SSX1, SSX5, ST14, ST6GAL1, ST6GALNAC4, ST6GALNAC6, ST7L, STAC3, STARD3, STAU1, STEAP1, STEAP2, STEAP3, STK40, STOML3, STPG2, STPG4, STRA6, STRIP1, STT3B, STUB1, STX11, STX17, STX1B, STX2, STX3, STX5, STXBP3, SUB1, SUCNR1, SULT4A1, SUN5, SURF4, SUSD4, SUV39H2, SYCP3, SYDE1, SYF2, SYNE2, SYNE3, SYT1, SYT17, SYT2, SYT6, SYT8, TAC1, TACC1, TACO1, TADA1, TAF7L, TAF9, TAFA2, TARM1, TASP1, TBC1D22A, TBC1D28, TBC1D3F, TBC1D7, TBCD, TBPL1, TBR1, TBX15, TBX19, TBX21, TBX22, TCAIM, TCF7, TCIM, TCTN3, TDRD10, TEAD2, TEAD3, TEAD4, TECR, TECRL, TEDC2, TEKT4, TEKTL1, TENT4B, TENT5B, TESK2, TEX10, TEX101, TEX26, TEX30, TEX35, TFB1M, TGDS, THAP1, THAP6, THAP8, THOC1, THOC5, THRA, THUMPD2, THYN1, TIGD6, TIMM13, TIMM22, TIMM23, TIMM29, TIMM50, TIPE1, TIRAP, TK2, TLCD1, TLE5, TM2D1, TMA16, TMBIM1, TMC7, TMEM100, TMEM106B, TMEM106C, TMEM116, TMEM120A, TMEM120B, TMEM126A, TMEM126B, TMEM127, TMEM128, TMEM129, TMEM138, TMEM141, TMEM145, TMEM161A, TMEM163, TMEM170A, TMEM176A, TMEM187, TMEM192, TMEM208, TMEM214, TMEM231, TMEM233, TMEM258, TMEM33, TMEM35B, TMEM39B, TMEM41B, TMEM42, TMEM63A, TMEM65, TMEM70, TMEM88, TMEM8B, TMEM9B, TMPRSS12, TNF, TNFAIP6, TNFSF11, TNIP2, TNNI1, TNNI2, TOE1, TOLLIP, TOMM22, TOMM40, TOMM40L, TOMM70, TOP1, TOP1MT, TOP6BL, TOR1AIP1, TOR4A, TOX3, TP53I11, TP53I13, TP53RK, TP53TG3, TP53TG5, TPD52L3, TPRG1, TRAF1, TRAF3, TRAM1, TRAM1L1, TRAM2, TRAPPC5, TREML2, TRIB3, TRIM17, TRIM3, TRIM32, TRIM34, TRIM35, TRIM51, TRIM8, TRIP4, TRIT1, TRMT2B, TRMT44, TRPV5, TRUB2, TSC2, TSFM, TSGA13, TSLIG3B, TSNARE1, TSNAX, TSPAN33, TSPYL5, TSSK4, TTC19, TTC4, TTC9C, TTLL13, TTLL9, TTPA, TUBA4B, TUBGCP2, TUSC2, TVP23A, TVP23B, TWIST1, TYK2, TYW2, UBA52, UBE2V1, UBIAD1, UBR2, UBXN8, UCP1, UCP3, ULBP3, ULK3, UNC80, UNKL, UPP1, UPP2, UQCC2, USF1, USF2, USP39, USP45, UST, UTP11, UTP15, UXT, VAMP1, VAMP3, VASH1, VAT1, VAX1, VAX2, VCF2, VDAC1, VDAC2, VDAC3, VGLL1, VGLL2, VHL, VMA22, VMAC, VMP1, VPS26C, VPS37B, VPS9D1, VRK1, VRK3, VSIG1, VSTM4, VTI1B, VWA1, WARS2, WDCP, WDR13, WDR33, WDR45, WDR46, WDR5, WDR55, WDR59, WDR5B, WDR62, WDR76, WDR77, WDR83OS, WDR86, WDR91, WFS1, WIPI1, WNT6, WWP2, XPNPEP3, XRCC5, XRCC6, XTBD1, YARS2, YES1, YIF1B, YIPF1, YIPF3, YPEL4, YRDC, ZACN, ZBED2, ZBED3, ZBP1, ZBTB12, ZBTB37, ZBTB6, ZBTB8A, ZC3H10, ZCCHC12, ZCCHC9, ZDHHC11, ZDHHC17, ZDHHC22, ZER1, ZFAND1, ZFHX3, ZFP2, ZFP64, ZFPM2, ZGLP1, ZIK1, ZMAT1, ZMAT2, ZMAT4, ZNF136, ZNF157, ZNF189, ZNF212, ZNF217, ZNF22, ZNF256, ZNF281, ZNF285, ZNF286A, ZNF296, ZNF329, ZNF35, ZNF365, ZNF366, ZNF385C, ZNF396, ZNF419, ZNF444, ZNF445, ZNF45, ZNF480, ZNF490, ZNF512, ZNF514, ZNF534, ZNF540, ZNF558, ZNF561, ZNF572, ZNF574, ZNF583, ZNF589, ZNF611, ZNF618, ZNF644, ZNF648, ZNF671, ZNF681, ZNF692, ZNF700, ZNF703, ZNF747, ZNF763, ZNF764, ZNF773, ZNF776, ZNF780A, ZNF785, ZNF791, ZNF83, ZNF846, ZNHIT1, ZP2, ZSCAN1
Column: 41467_2025_66974_MOESM7_ESM.xlsx-Sheet1-Supplementary_Data_5_Memberships_of_the_modules_associated_with_anti-topoisomerase_anti-centromere_and_anti-RNA_polymerase_III_antibodies

Genes (55): ACADL, ARL11, ATAT1, B3GAT3, BNC2, C1QA, C9orf40, CCPG1, CEBPD, CEP44, CLPB, CPSF6, DHRS11, DNAAF6, DNAJA4, FREM1, GPATCH4, HINT1, HSF2, IL1B, MMP2, MOV10L1, MUC1, MYC, NSD3, PATZ1, PGAP3, PITX3, POLR3A, POLR3H, PPP1R17, PPP4R2, PRMT2IP, RACGAP1, RBM8A, RGS6, RLBP1, RNF40, RTEL1, SCNN1A, SF3A2, SHBG, SLC22A23, SLC4A10, SRSF4, ST6GAL2, TBCA, TEDC1, TMEM52B, TOR1A, UEVLD, VCL, ZBTB47, ZNF346, ZRANB2
Column: 41467_2025_66974_MOESM7_ESM.xlsx-Sheet1-Unnamed_1

Genes (122): ACTA1, ADAMTSL1, ADCY7, AGTRAP, AHR, ARHGAP39, ARMCX3, ARPC1B, ASB9, C2orf80, CCDC14, CD79A, CDC25C, CDIPT, CENPB, CENPP, CEP19, CEP76, CLPP, CPD, CRNN, EDC3, EDC4, EYA3, EZH1, FERMT2, FEZF1, GMEB2, GPNMB, H2BC1, H2BC9, HNRNPC, KCNJ12, KLHL7, LPCAT2, LRP12, LRRC42, LUZP2, MAF1, MDFI, MPO, MRGBP, MRPL34, MSRB2, MTF2, MYG1, MZF1, NDUFS4, NTN4, PELP1, PGBD1, PIGF, PLVAP, PMF1, POC5, PROSER1, PTGFRN, PTN, QSOX1, RELL2, RGSL1, RIC3, RIPK4, RNF2, RPL12, RPS25, SAFB, SDC2, SH2D3A, SHLD2, SIGLEC7, SLC5A11, SLC7A8, SPOCK1, SSTR5, STOML2, SWAP70, TBX6, TCEA2, TMCO5A, TMEM200B, TMIGD2, TNFRSF10C, TPGS2, USP3, VAMP4, XXYLT1, ZIC1, ZKSCAN2, ZKSCAN3, ZKSCAN4, ZKSCAN5, ZNF165, ZNF18, ZNF202, ZNF213, ZNF215, ZNF248, ZNF253, ZNF263, ZNF347, ZNF383, ZNF397, ZNF418, ZNF43, ZNF436, ZNF446, ZNF48, ZNF668, ZNF691, ZNF708, ZNF774, ZNF84, ZNF92, ZNF93, ZSCAN12, ZSCAN21, ZSCAN22, ZSCAN26, ZSCAN30, ZSCAN31, ZSCAN9
Column: 41467_2025_66974_MOESM7_ESM.xlsx-Sheet1-Unnamed_2

Genes (8): CLIP4, DLAT, HK1, MFAP1, NFIB, QDPR, TOP1, ZNRD2
Column: 41467_2025_66974_MOESM11_ESM.xlsx-Sup_Figure_2B-Lasso

Genes (9): CLIP4, HMX2, MFAP1, MPZ, PTGR3, QDPR, TAF5, TOP1, ZNRD2
Column: 41467_2025_66974_MOESM11_ESM.xlsx-Sup_Figure_2B-Ridge

Genes (10): CHST2, CLIP4, DUSP11, KCNAB1, POLDIP3, PTGR3, TOP1, ZACN, ZFP37, ZNF211
Column: 41467_2025_66974_MOESM11_ESM.xlsx-Sup_Figure_2B-SVM

Genes (9): CHCHD1, CLIP4, DHX9, KCNAB1, PTGR3, QDPR, RASIP1, VWA3A, ZNF136
Column: 41467_2025_66974_MOESM11_ESM.xlsx-Sup_Figure_2B-Random_Forest

Genes (8): CLIP4, HOXA4, KCNAB1, PHF21B, PTGR3, RBM48, SNRPN, VWA3A
Column: 41467_2025_66974_MOESM11_ESM.xlsx-Sup_Figure_2B-XGBoost

Genes (10): CLIP4, DHX9, FUS, HOXA4, KCNAB1, PHF21B, PTGR3, SNRPN, TRIM21, VWA3A
Column: 41467_2025_66974_MOESM11_ESM.xlsx-Sup_Figure_2B-LightGBM

Paper: PMC12678525
